Paper: PMC5342504
Gene lists read by software from the paper's tables and supplementary files (Rummagene). Names were converted to human gene symbols, whatever the organism studied; row order is not kept.

Column: oncotarget-07-69638-s002.docx-0-Gene
Caption: 8–40 point mutations and indels per sample (median of 20 somatic variants) (Figure 1A, **Table S2**)
Genes (478): AADAT, ABCB11, ABCC8, ABCD1, ABCF3, ABHD6, ACAN, ACKR4, ACMSD, ACTR10, ACTR3B, ADAM15, ADAM19, ADAM21, ADARB2, ADCY2, ADD1, ADGRL3, ADGRV1, ADRA1D, AFG1L, AGAP5, AGBL1, AGGF1, AHCYL1, ALDH8A1, AMER1, ANGPTL5, ANK1, ANKFY1, ANKRD13C, ANKRD30B, ANKRD40, ANKZF1, ARHGAP20, ARHGAP22, ARHGEF11, ARID1A, ARIH1, ARMC9, ARSA, ASB18, ASXL1, ATP1A4, ATP6AP2, ATXN3, BCOR, BEST1, BIRC6, BNC1, BRAF, BRD9, BRIP1, BTN3A3, BTNL3, C10orf95, C19orf12, C22orf42, CA1, CA6, CA9, CACNA1A, CACNA1C, CAMK1G, CARS1, CASK, CATSPERT, CCDC116, CCDC141, CCDC183, CCDC32, CCDC74A, CCKBR, CDAN1, CDC27, CDC40, CDH11, CDH23, CDH6, CDHR3, CDHR5, CDK17, CEACAM3, CELA3B, CELSR2, CEMIP, CENPH, CES1, CFHR3, CH25H, CHN1, CHST14, CHSY1, CKS2, CLEC18B, CLN6, CNGA4, CNOT1, CNTNAP2, CNTNAP5, COL10A1, COL14A1, COL19A1, COL4A4, COL6A3, COL9A2, CRB1, CS, CSMD1, CSMD3, CSNK1D, CSPG4, CTAGE4, CTBP2, CUL1, CUL5, CWC22, CYP4Z1, DACH2, DCLK1, DDX27, DDX53, DGCR8, DHCR7, DIDO1, DMD, DMRTC2, DNAH17, DNAH7, DOCK11, DOCK4, DSPP, DTX4, DYTN, DZIP1, EDIL3, EHMT1, EIF1AX, ELP5, ENAH, ENTPD7, EPHA2, ERICH6, ERP29, ETNK1, EYA1, EYS, EZH1, FAM216A, FAM47A, FBXO10, FEM1B, FERMT1, FHOD1, FLT1, FLVCR2, FMN1, FMNL3, FMO1, FOXD4, FOXD4L1, FOXK1, FOXP4, FPGT, FPR1, FUT5, GABRB1, GAD2, GALNS, GJA5, GK5, GLB1L3, GLG1, GLIPR1L2, GNAQ, GOLGA6B, GOLGA7B, GOLPH3, GOLT1A, GON4L, GPR158, GPR180, GPR26, GRIA3, GRM1, H2AZ2, HCN3, HEG1, HERC2, HIVEP2, HIVEP3, HNRNPR, HRAS, IFIT2, IGF2BP3, IGF2R, IGSF3, IL1RAPL1, IL2, IL31RA, INTS8, ITGAM, ITGB2, ITPKB, JAK3, KAT6B, KAT8, KCNMB3, KCNT1, KDM5C, KHDC3L, KHDRBS2, KIAA1210, KIF7, KIFC2, KMT2C, KRT13, KRT7, KRT85, KRT9, KRTAP13-1, KRTAP16-1, KRTAP4-8, KRTAP4-9, KRTAP5-4, KRTAP6-3, KRTAP9-8, LAMA4, LATS1, LILRB1, LIMCH1, LIPF, LMX1B, LRFN3, LRP1B, LRP2, LRRC1, LRRC32, LRRK2, MACROD2, MAML3, MAP1LC3B, MAP3K5, MAP3K9, MAP4K3, MBOAT4, MC2R, MCM3, MED12, METTL16, METTL2B, MGAM, MGAT4B, MIA2, MID2, MIPOL1, MKLN1, MMEL1, MMP19, MNDA, MOGS, MPEG1, MPI, MPO, MRGPRX1, MROH2A, MRPL57, MSN, MUC16, MUC2, MUC20, MUC4, MUC6, MXRA5, MYBBP1A, MYCBP2, MYCN, MYH13, MYH4, MYH8, MYO16, MYO18B, MYO1A, MYT1L, NAALAD2, NAB2, NCOA3, NCR3LG1, NDN, NEDD9, NEU2, NEURL1B, NF1, NF2, NIN, NIPBL, NKIRAS2, NLRP2, NLRP5, NMUR2, NOP2, NOTCH2, NPEPPS, NPIPB5, NR4A1, NRAS, NRCAM, NUFIP1, NUP205, OAS1, OPLAH, OR10J5, OR10R2, OR10T2, OR13D1, OR2L3, OR4C13, OR4D5, OR4X1, OR5AP2, OR5D13, OR5H6, OR5M11, OR5M9, OR5P2, OSBPL7, OXCT2, PAK1, PALB2, PALM, PAPPA, PASD1, PCLO, PCMTD1, PCNX1, PCOLCE2, PDGFRB, PGAM4, PGBD5, PHACTR1, PHF14, PHKA1, PIERCE1, PIK3R4, PIWIL1, PKD2L1, PKHD1L1, PLD2, PLEKHH1, PLG, PLPP2, PML, PNLDC1, POMGNT2, POTEC, POTEM, POU6F2, PPEF2, PPP1R15B, PROSER2, PRRC2C, PRSS36, PRSS50, PRSS55, PRUNE2, PSG9, PSMD3, PTGS1, PTPRN2, RALGPS1, RBM19, RCC2, RDH14, REEP1, REV3L, RGSL1, RIGI, RNASE10, RNF113A, RNF152, RPS3A, RRAGD, RRN3, RRP12, RSPH3, RTN3, RUFY4, RYR2, SACS, SAP30, SCG5, SH3RF1, SH3TC2, SLAMF7, SLC11A1, SLC12A6, SLC35G6, SLC6A2, SLC6A5, SON, SPAG16, SPANXN1, SPATS1, SPCS1, SPDYE4, SPOP, SPTA1, SRL, SRPRA, SRRM2, STAG2, STIL, STRADA, STRN, STYK1, SUGP1, SULT1A2, SYNE1, TAF6, TAF6L, TBC1D8, TBP, TBX21, TCEAL3, TCF12, TCF20, TCTN1, TFDP3, TG, THSD4, TMEM128, TMEM14B, TMEM200A, TMEM234, TMEM51, TMTC2, TOPAZ1, TP53BP2, TP63, TRAM1L1, TRAPPC8, TRAPPC9, TRIML1, TRIP12, TRO, TRPA1, TRPM3, TSHR, TSSK3, TTN, TTPA, TUB, TUBA3D, TXNDC5, UBE2Q2, USH2A, USP35, WASF1, WDR37, WDTC1, ZBP1, ZBTB3, ZCCHC8, ZDHHC11, ZGPAT, ZKSCAN7, ZNF112, ZNF180, ZNF263, ZNF267, ZNF425, ZNF587, ZNF614, ZNF746, ZNF81, ZNF862, ZNF98, ZPBP
